Paper: PMC7551134
Gene lists read by software from the paper's tables and supplementary files (Rummagene). Names were converted to human gene symbols, whatever the organism studied; row order is not kept.

Column: nutrients-12-02608.nxml--Gene
Caption: chi-square test, p = 0.0336 and p = 0.0163, respectively, shown in bold in **Table 3**  Association of genotypes with R/NR and S/D/I (chi-square). Significant p-values are in boldVDRCYP2R1CYP27B1DHCR7/NADSYN1GCCYP24A1
Genes (5): GC, VDR, CYP2R1, CYP27B1, CYP24A1
